Paper: PMC4072947
Gene lists read by software from the paper's tables and supplementary files (Rummagene). Names were converted to human gene symbols, whatever the organism studied; row order is not kept.

Column: gb-2014-15-5-r69-S6.xlsx-Sheet1-name; gb-2014-15-5-r69-S4.xlsx-Sheet1-name
Caption: this approach, we calculated the relative initiation frequencies for all DRB-sensitive genes (Additional file **6**)  Additional file 6Related to Figure 6: List of relative transcription initiation frequencies. Relative initiation frequencies were calculated by averaging slope values of four biological repeats of the 8 min samples. Outliers were excluded  Click here for file
Genes (1499): ABCA7, ABCB7, ABCC1, ABI1, ABL1, ABL2, ABLIM1, ABRAXAS2, ACACA, ACAD9, ACAP2, ACBD3, ACO2, ACSF3, ACSL1, ACSL5, ACTR10, ACTR2, ACTR3B, ACVR2A, ACYP2, ADAM10, ADAM12, ADAMTS5, ADARB2, ADD1, AEBP2, AFF4, AFG2A, AFG3L2, AGAP1, AGBL3, AGFG1, AGK, AHCTF1, AHCYL1, AK2, AKAP11, AKAP12, AKAP8L, AKAP9, ALDH2, ALKBH1, AMBRA1, ANAPC1, ANKFY1, ANKHD1-EIF4EBP3, ANKRD12, ANKRD13A, ANKRD13C, ANKRD26, ANKS1A, ANKS3, ANO6, ANP32A, AP1B1, AP1G1, AP1M1, AP2A1, AP4E1, APC, API5, APLP2, APOOL, APPBP2, APPL2, AQR, ARAP1, ARAP2, AREL1, ARF4, ARFGAP3, ARFGEF2, ARHGAP12, ARHGAP21, ARHGAP29, ARHGEF11, ARHGEF18, ARID1B, ARID2, ARID3B, ARIH1, ARK2N, ARL5A, ARL8B, ARMC1, ARMC8, ARNT, ARPC1A, ARPC2, ASAP1, ASB3, ASB7, ASCC2, ASH1L, ASPSCR1, ASS1, ASXL1, ATAD1, ATF1, ATG13, ATG14, ATG16L1, ATG3, ATG5, ATG7, ATL3, ATM, ATP2A2, ATP6V0A2, ATP6V0D1, ATP6V0E1, ATP6V1C1, ATP6V1E1, ATP6V1H, ATP8A2, ATP8B3, ATP9B, ATR, ATXN7L1, AVEN, AVL9, AZIN1, B3GALNT2, B4GALT5, BAG4, BAZ1B, BCAP29, BCKDHA, BCL2L1, BCOR, BDP1, BFAR, BICC1, BIN3, BIRC6, BLMH, BLTP2, BMP1, BMS1, BOD1L1, BOP1, BORA, BPTF, BRAF, BRCA1, BRCC3, BRD7, BRD9, BRF1, BTAF1, BTBD1, BTBD10, BUB1, BUB1B, C2CD2, C2CD3, C9orf85, CA13, CAB39, CACUL1, CALD1, CALU, CAMK2G, CAPN15, CAPN2, CAPZA2, CARD14, CASC3, CBL, CBX5, CCAR1, CCDC12, CCDC186, CCDC77, CCDC93, CCM2, CCNF, CCNY, CCP110, CCT3, CCZ1, CD82, CD99L2, CDC123, CDC23, CDC25C, CDC27, CDC37L1, CDC42, CDC5L, CDC73, CDK12, CDK13, CDK19, CDK5RAP1, CDK5RAP2, CDK7, CDKAL1, CDKL3, CDS2, CDYL, CEMIP2, CENPC, CENPK, CENPO, CEP164, CEP192, CEP250, CEP295, CEP350, CEP43, CEP76, CEPT1, CERK, CERT1, CFDP1, CHD1, CHD1L, CHD2, CHIC1, CHIC2, CHID1, CHMP4B, CHP1, CHUK, CKAP5, CLASP1, CLASP2, CLASRP, CLCN3, CLEC16A, CLHC1, CLINT1, CLPX, CLTC, CLTCL1, CLYBL, CMTR1, CNBD2, CNOT1, CNOT10, CNOT4, COA1, COG3, COG5, COL25A1, COL4A4, COL4A6, COMMD7, COP1, COPB2, COPS3, COPS4, COPZ1, COTL1, COX10, CPEB4, CPNE1, CPNE8, CPS1, CPSF6, CPSF7, CPT1A, CRBN, CRCP, CREB3L2, CREBBP, CRLS1, CS, CSDE1, CSE1L, CSMD2, CSNK1A1, CSNK1G2, CSNK2A1, CSTF3, CSTPP1, CTCF, CTDP1, CTDSPL2, CTNNA1, CTNNAL1, CTNNB1, CTSC, CUL1, CUL2, CUL3, CWF19L2, CXADR, CYB5B, CYB5R3, CYB5R4, CYRIB, DAGLB, DAP, DARS2, DAZAP1, DCAF10, DCAF12, DCAF6, DCAF8, DCK, DCLRE1C, DCP1A, DCTN4, DCUN1D3, DDB1, DDX10, DDX19B, DDX42, DDX46, DDX52, DDX54, DDX59, DDX6, DEK, DENND1A, DENND6A, DEPDC1B, DERL1, DESI2, DGCR8, DGKH, DGKZ, DHDDS, DHTKD1, DHX33, DHX35, DHX36, DHX37, DHX9, DIAPH3, DICER1, DIDO1, DIP2A, DIP2B, DIS3L2, DLG1, DLG5, DLGAP5, DMXL1, DMXL2, DNAAF10, DNAH5, DNAJB14, DNAJB6, DNAJC15, DNAJC17, DNAJC2, DNAJC21, DNAJC5, DNAJC7, DNAJC8, DNM1L, DNM2, DNMT1, DOP1A, DPY19L1, DRAM1, DRC11, DROSHA, DYNC1LI1, DYRK1A, E2F3, E2F5, E2F7, ECHDC1, EDEM2, EDRF1, EED, EEFSEC, EFCAB14, EFR3A, EFTUD2, EHMT1, EIF2AK1, EIF3H, EIF4ENIF1, EIF4G3, ELAC2, ELAVL1, ELF1, ELL, ELMOD3, ELP1, EMC1, EMC2, EP300, EPC2, EPHA2, EPN2, EPS15L1, ERC1, ERCC6, ESF1, ETFA, ETNK1, ETV6, EXO1, EXOC2, EXOC5, EXOC6, EYA3, EZH2, EZR, FAM120B, FAM13B, FAM168B, FAM169A, FAM185A, FAM193B, FAM204A, FAM222B, FAM91A1, FANCC, FANCI, FARS2, FASTKD1, FBH1, FBLN5, FBP2, FBRSL1, FBXL18, FBXO11, FBXO22, FBXO28, FBXO33, FBXW8, FER1L6, FERMT2, FIRRM, FKTN, FLNB, FMNL3, FNBP4, FNIP1, FNTA, FRS2, FRYL, FSTL4, FTO, FUBP1, FXN, FXR1, GAK, GALNT14, GAPVD1, GATAD2B, GBF1, GBP7, GCC2, GCLC, GDI2, GFM2, GFOD2, GFPT1, GGACT, GGNBP2, GIGYF2, GIT2, GLCE, GLE1, GLRX3, GLTP, GLYR1, GMCL1, GMEB1, GMPS, GNAI3, GNB4, GNPAT, GOLGA4, GOLM2, GOLPH3, GOLPH3L, GON4L, GOPC, GORASP2, GOSR1, GPATCH2L, GPATCH8, GPBP1, GPHRA, GPHRB, GPI, GPR107, GPR160, GPR19, GPSM2, GRB10, GRB2, GSN, GSPT1, GTF2F2, GTF2H1, GTF2H3, GTF2I, GTSE1, GXYLT1, HACD2, HADH, HAUS6, HBS1L, HDAC2, HDAC7, HDHD2, HEATR1, HECTD2, HELLS, HELZ, HERC1, HIRA, HLCS, HLTF, HMGXB3, HMGXB4, HMOX2, HNRNPM, HNRNPUL1, HPF1, HSD17B12, HSPA14, HSPA4, HTRA3, HTT, HYCC2, ICE1, IFNGR2, IFRD1, IGBP1, IGF2BP1, IGF2R, IGHMBP2, IKBKB, IKZF2, IL15, IL4I1, IL6ST, ILKAP, INIP, INO80, INO80D, INTS10, INTS3, INTS6, INTS7, INTS8, IPO11, IQGAP1, IRAK2, IREB2, IST1, ITCH, ITGA3, ITGAV, ITPR3, IWS1, JAG1, JAK1, JARID2, KANK1, KANK2, KANSL2, KANSL3, KAT7, KCTD1, KCTD5, KDM2A, KDM3B, KDM5C, KDM6A, KHDRBS3, KIAA0232, KIAA0586, KIF11, KIF14, KIF15, KIF20B, KIF21A, KIF2A, KIF2C, KIF5B, KIFC3, KIRREL1, KLC1, KLHDC4, KLHL15, KLHL18, KLHL5, KMT5B, KPNA1, KPNA4, KPNB1, KRAS, KRT8, KYAT1, L3MBTL2, LAMA3, LAMC1, LAMC3, LAMP2, LANCL2, LAP3, LAPTM4B, LARP4B, LARS1, LATS1, LATS2, LCMT1, LEMD3, LEO1, LETM1, LIFR, LIMS1, LIN54, LIPG, LMAN1, LMAN2L, LMBRD1, LMNB1, LPP, LRCH3, LRPPRC, LRRC37A3, LRRC7, LRRC8C, LRRFIP2, LSM12, LSM14A, LTN1, LUC7L, LUC7L2, LYN, LYPLA1, MACROH2A1, MADD, MAEA, MAGT1, MAML1, MAN1A2, MAN2A1, MAP2K3, MAP2K4, MAP3K20, MAP3K7, MAP4K5, MAPK1, MAPK14, MAPK6, MAPK9, MAPKAPK2, MAPKAPK5, MARK2, MARK3, MATR3, MAX, MBNL1, MBNL3, MCM10, MCM3AP, MCM8, MCMBP, MCPH1, MDM2, MDM4, MED13, MED13L, MED14, MED15, MED23, MED26, MED27, MEF2D, MEGF8, METAP1, METAP2, METTL16, METTL8, METTL9, MFSD11, MICOS10-NBL1, MICU2, MIER1, MIGA2, MINDY3, MINK1, MIS18BP1, MITF, MLH1, MNAT1, MND1, MOB4, MON2, MORC2, MORC3, MOSPD1, MOSPD2, MPRIP, MRE11, MRPL1, MRPL42, MSL2, MTBP, MTF2, MTG1, MTHFD2L, MTMR12, MTMR14, MTMR2, MTMR9, MTO1, MTOR, MTR, MTREX, MTX2, MYBL1, MYBL2, MYO10, NAA16, NAA25, NAA35, NAA60, NAB1, NADK, NAF1, NAP1L1, NAPB, NASP, NAT10, NAV2, NBAS, NBN, NBR1, NCAPD3, NCAPH, NCBP3, NCKAP1, NCOA4, NCOA6, NCOA7, NCOR1, NDEL1, NDUFA10, NDUFA12, NDUFAF6, NDUFC2-KCTD14, NDUFS4, NDUFV2, NECTIN3, NEK4, NEK7, NEMF, NET1, NEURL1B, NF1, NF2, NFAT5, NFE2L2, NFIC, NFXL1, NGLY1, NIPA2, NIPBL, NISCH, NLRC3, NMNAT1, NMT1, NOC3L, NOL10, NOP58, NOSTRIN, NPHP4, NPLOC4, NPRL3, NR1D2, NR2C1, NR2C2, NR4A3, NRDE2, NRIP1, NSD3, NSL1, NSUN3, NT5E, NTRK1, NUDCD1, NUDT9, NUFIP1, NUMA1, NUP133, NUP153, NUP160, NUP37, NUP85, NUP93, NUP98, NUS1, NUSAP1, NVL, OBI1, OCIAD1, ODF2, OFD1, OGDH, OGFOD1, OPA1, ORC3, OS9, OSBPL1A, OSBPL2, OSBPL3, OSBPL8, OSBPL9, OTUD4, OTUD5, OTULIN, OXCT1, OXSR1, P4HA1, PAAF1, PAFAH2, PAIP1, PAK2, PAN3, PANK2, PANX1, PAPOLG, PARD3, PARP1, PARP6, PARVA, PARVB, PAWR, PBX1, PCGF6, PCNX1, PCYT1A, PDCD6, PDCD6IP, PDE3A, PDE4D, PDE4DIP, PDE7A, PDE8A, PDHX, PDIA3, PDIA5, PDIA6, PDPR, PDS5A, PDSS1, PDSS2, PDZD8, PEAK1, PEMT, PEPD, PER2, PEX14, PFDN1, PGGT1B, PGS1, PHF12, PHF20L1, PHF6, PHF8, PHIP, PHLDB1, PI4K2B, PI4KB, PIAS4, PIBF1, PIGL, PIGN, PIGU, PIK3R4, PIKFYVE, PILRB, PINX1, PIP4K2B, PIP4P2, PIP5K1A, PITPNC1, PITRM1, PKD2, PKM, PKP2, PLEKHB2, PLIN3, PMM2, PMP22, PNPLA4, POFUT1, POLA1, POLD3, POLDIP3, POLQ, POLR1A, POLR2B, POLR2J3, POLR3A, POM121, POM121C, POMT2, PON2, POP1, POU2F1, PPA1, PPA2, PPFIA1, PPIE, PPIL2, PPIL4, PPM1D, PPM1G, PPP1CB, PPP1R12A, PPP1R13B, PPP2CA, PPP2R5C, PPP2R5E, PPP3CB, PPP3R1, PPP4R1, PPP4R3A, PPP4R3B, PPP6C, PPP6R1, PPP6R3, PPTC7, PRAG1, PRC1, PRCC, PRDM11, PRDM2, PRIM2, PRKAR1A, PRKAR1B, PRKAR2A, PRKRIP1, PRKX, PRMT9, PRP4K, PRPF18, PRPF39, PRPF40A, PRPF6, PRPS2, PRPSAP1, PRR14L, PRRC1, PRRC2C, PRRG1, PSKH1, PSMD11, PSMD5, PSME4, PSMF1, PSPC1, PTBP2, PTEN, PTER, PTPN1, PTPN11, PTPN12, PTPRA, PTPRG, PUM3, PUS10, PWWP2A, PXDNL, PXN, QKI, QSER1, QSOX2, RAB11FIP3, RAB11FIP5, RAB12, RAB18, RAB1A, RAB21, RAB2A, RAB31, RAB3GAP1, RAB5A, RAB6A, RAB7A, RABEP1, RABGEF1, RAD18, RAD23B, RAD51, RAD54L2, RAF1, RALA, RALGAPA1, RALGAPB, RANBP3, RAP1A, RAP1B, RAP1GDS1, RAPGEF1, RAPGEF6, RAPH1, RASA1, RASSF8, RBBP5, RBBP6, RBM14-RBM4, RBM19, RBM25, RBM26, RBM27, RBM28, RBM33, RBM4, RBM41, RBM6, RC3H2, RCHY1, RDH10, RECQL, REL, RELB, REST, RETREG3, REV3L, RFT1, RFWD3, RFX1, RHEB, RHOA, RIC1, RINT1, RMDN1, RNASEH2B, RNF10, RNF115, RNF121, RNF168, RNF2, RNF216, RNF4, RNLS, ROBO1, ROCK2, ROR1, RPAP3, RPF2, RPRD1A, RPRD1B, RPRD2, RPS6KA3, RPTOR, RREB1, RRN3, RRP12, RRP15, RSBN1, RSF1, RSPRY1, RTF1, RTF2, RTN3, RTN4, RUNX1, SAE1, SAFB, SAMD4B, SAMM50, SARNP, SCAF11, SCAF4, SCAMP2, SCARA3, SCLT1, SCYL2, SDCBP, SDHA, SDHB, SEC23IP, SEC24A, SEC24B, SEC24C, SEC62, SECISBP2, SECISBP2L, SEH1L, SEL1L, SELENOT, SEMA3F, SENP1, SENP2, SENP5, SENP6, SERINC3, SETD1A, SETD1B, SETD7, SFXN1, SFXN5, SGSM2, SH3BP4, SH3RF3, SH3TC1, SHB, SHC4, SHCBP1, SHPRH, SHQ1, SHTN1, SIK3, SIM1, SIN3B, SINHCAF, SIPA1L3, SIRAL2, SIRT1, SLAIN2, SLC10A7, SLC12A2, SLC20A2, SLC22A4, SLC23A2, SLC25A17, SLC25A25, SLC25A26, SLC30A5, SLC33A1, SLC35F2, SLC35F5, SLC38A9, SLC39A11, SLC39A9, SLC3A2, SLC7A5, SLF2, SLK, SLMAP, SMAD3, SMAD4, SMAD5, SMAD6, SMAD7, SMARCA5, SMARCAD1, SMARCAL1, SMC2, SMCHD1, SMG1, SMG7, SMS, SMURF1, SNAP23, SND1, SNRK, SNRNP200, SNUPN, SNW1, SNX1, SNX29, SNX3, SNX6, SNX7, SNX8, SOCS7, SPAG16, SPAG9, SPART, SPAST, SPECC1, SPG7, SPOP, SPPL2A, SPSB1, SPTLC1, SPTY2D1, SRCAP, SRD5A1, SRFBP1, SRP54, SRP68, SRPK1, SRRM1, SS18, SS18L1, SSH2, SSR1, ST3GAL4, ST7, ST7L, STAG1, STAM, STAMBPL1, STARD3, STAT3, STAU1, STIL, STK10, STK17A, STK24, STK3, STK35, STK38, STK40, STRADA, STRIP2, STRN3, STRN4, STX6, STX8, SUCO, SUDS3, SUFU, SUGP1, SUGP2, SUGT1, SUPT5H, SUSD6, SYAP1, SYNJ2, TAB1, TAF12, TAF1B, TAF2, TAF3, TAF4, TANK, TAOK1, TASOR, TBC1D15, TBC1D22B, TBC1D9B, TBCEL, TBL1XR1, TBPL1, TCAIM, TCEA1, TCF3, TCF7L2, TDRD3, TDRD9, TEAD1, TEAD4, TECPR2, TENT2, TERF2, TES, TFDP1, TFRC, TGFBR2, TGS1, THAP12, THRAP3, THUMPD2, TIA1, TICRR, TIGAR, TIMM23, TIMP2, TJAP1, TJP1, TKT, TLE3, TLK1, TM9SF2, TM9SF3, TM9SF4, TMBIM4, TMCC1, TMCO1, TMEM120B, TMEM131, TMEM201, TMEM248, TMEM39A, TMEM41B, TMEM62, TMEM63A, TMOD3, TNFAIP8, TNFRSF10A, TNFRSF10B, TNFRSF10D, TNKS, TNKS2, TNPO1, TNRC6A, TOM1, TOP1, TOP3A, TOR1AIP1, TPCN2, TPD52L2, TPP2, TPX2, TRAIP, TRAK2, TRAM2, TRAP1, TRAPPC11, TRAPPC13, TRAPPC8, TRDMT1, TRIM24, TRIM44, TRIOBP, TRIP11, TRIP4, TRPV3, TSC1, TSC22D2, TSPAN13, TSPAN14, TTC1, TTC23, TTC23L, TTC39C, TTF1, TTF2, TTLL5, TUBGCP3, TUBGCP4, TUBGCP6, TUFT1, TUSC3, TWSG1, TXNDC12, TXNRD1, TYW1, TYW5, UBA6, UBAP1, UBAP2, UBE2E3, UBE2G2, UBE2K, UBE2L3, UBE2V2, UBE2W, UBE3A, UBE4A, UBL3, UBN2, UBQLN1, UBR1, UBR2, UBR3, UBR4, UBR5, UBXN2B, UBXN4, UBXN7, UCHL3, UCK2, UGGT2, UHRF2, UIMC1, UPF1, UPF2, UQCC1, URB1, URGCP-MRPS24, UROS, USO1, USP14, USP15, USP16, USP20, USP24, USP25, USP33, USP37, USP38, USP39, USP47, USP6NL, USP7, USP8, USP9X, USPL1, UTP20, VAPB, VGLL4, VIPAS39, VIRMA, VKORC1L1, VPS13B, VPS13D, VPS26C, VPS33A, VPS35L, VPS36, VPS37A, VPS41, VPS45, VPS4B, VRK1, VTA1, VTI1A, WBP1L, WDPCP, WDR33, WDR35, WDR4, WDR43, WDR45B, WDR48, WDR7, WDR70, WDR75, WDR76, WRN, WTAP, WWC2, WWC3, WWP2, XPC, XPNPEP3, XPO1, XPO4, XPO5, XPO6, XRCC6, XRN1, XRN2, XRRA1, XXYLT1, YAF2, YARS1, YES1, YIPF4, YIPF6, YLPM1, YME1L1, YTHDF3, YWHAE, YWHAQ, ZBED4, ZBTB17, ZBTB35, ZBTB43, ZBTB44, ZC3H14, ZC3H18, ZC3H3, ZC3H7B, ZC3HAV1, ZCCHC10, ZDHHC3, ZDHHC5, ZDHHC7, ZEB1, ZER1, ZFC3H1, ZFR, ZGPAT, ZGRF1, ZMYM2, ZMYND11, ZNF107, ZNF133, ZNF136, ZNF160, ZNF251, ZNF254, ZNF264, ZNF267, ZNF274, ZNF282, ZNF292, ZNF343, ZNF346, ZNF420, ZNF431, ZNF451, ZNF480, ZNF484, ZNF487, ZNF512, ZNF519, ZNF544, ZNF573, ZNF592, ZNF638, ZNF697, ZNF708, ZNF714, ZNF721, ZNF761, ZNF787, ZNF804A, ZNF808, ZNF83, ZNF841, ZNF875, ZNF92, ZNRF3, ZRSR2
